Paper: PMC11472956
Gene lists read by software from the paper's tables and supplementary files (Rummagene). Names were converted to human gene symbols, whatever the organism studied; row order is not kept.

Column: pone.0311751.s002.docx-0-gene
Genes (27): TWIST1, LPL, SOX9, SHOX2, PLIN1, NKX3-2, CD36, IRX1, GYS1, HOXB7, HOXC8, CIDEC, HOXB8, LIPE, GPD1, TBX15, AQP7, ZIC1, ACACB, FASN, LEP, PPARG, PFKFB3, FOXD1, ACACA, ADIPOQ, HOXA13

Column: pone.0311751.s017.txt--NAME
Genes (2447): TNFRSF11B, NFKBIA, NUDT11, HSD11B1, CTLA4, DNAH17, TFF3, CTH, RHOBTB3, TPTE, RHOXF1, FOS, MMD, PAIP2B, MTCH1, GOLIM4, ARHGAP6, MT-ATP8, PNOC, IL1RAP, MMP1, ONECUT1, TF, SCML4, KIF21A, NDRG4, ATP6V0A4, RIN3, ADAM19, LDLR, APOBEC3B, ERV3-1, ABCG5, RGS22, NRXN2, ELAVL2, SLC17A9, COL8A2, NIBAN1, ARC, AMT, NEURL1B, SLAMF9, FOXA1, DPPA4, C17orf67, TFB2M, ZNF644, NANOG, FOXF1, TMEM154, GPX4, FOXN3, KLRC2, FNDC1, C16orf89, USP2, MDFI, CHN2, STC1, CCRL2, RET, BOK, SLC19A2, SHANK2, ZBTB46, PPP1R12B, CHST6, JMJD1C, P2RY8, SZT2, ADCY6, LONRF3, PKP2, ADAMTS18, CCDC88B, ECEL1, RAPGEF3, TCP1, UNC13C, OXTR, PRR15L, SLC4A7, MDH1, ICAM4, SPDYC, PTPRB, HPGD, SHANK3, FASN, ARL4C, CXorf65, ANGPTL8, RGN, FAM111B, RAET1L, TRIM66, NUDT10, FCGBP, IRF5, FBN1, ACP3, EDNRA, BANK1, GSE1, VMP1, NFATC4, ELMOD3, INSIG1, RTN4, CDC14A, PER2, RUMY1, ATG12, APLNR, PLEKHG6, FNDC3B, HFE, DHCR24, MEIOC, SYNGR1, RAMP1, BIN2, NPL, LPL, NANOS1, PNPLA8, PDE3B, SC5D, MAP4, HSPD1, HBA2, SLC24A5, MSLN, ADIPOQ, PDPN, SLC22A15, POSTN, NBPF10, DDX24, IL23A, IGF2, PLCH2, ATF7IP, PNP, RCAN2, MSS51, ZFAND6, EGR3, SRSF3, TRIL, CAPN12, LARP1B, BACH2, HSPA1B, HSD17B13, CRISPLD2, AKR1C2, KRT23, CORO6, RASEF, CYB5A, C3, AKR1C1, NKTR, NINJ1, H3C4, SLC6A6, HK2, GPR137B, SVIL, MT1B, FAM91A1, SRRM2, ABCB9, MAP1A, PAMR1, EFNB2, TLCD4, IGSF9B, SLC16A10, RGS11, GATM, UBA2, EDNRB, ANO5, ACTA2, KCNG3, CAST, PROX1, A2M, ELOVL5, FAM13A, TRAPPC9, C2CD2, NCOR2, VKORC1L1, SLC30A1, GDF6, CA2, IRF1, IER5, TRAF3IP3, AGR2, ADAMTS3, SLC6A15, TAMM41, CD74, LAMC3, TMEM135, CD44, HACD2, CXCL1, PARP14, FCRLA, FAP, HEG1, HIPK3, HAS1, PCSK6, ZNF273, BRWD1, DTD2, GREM1, ELOVL7, ROCK1, SUSD4, SEMA6D, CYTH4, MT1F, STAC, KLRG2, CYP19A1, KCNN3, APIP, VSIG4, KCTD20, EXPH5, FOXA3, MYRF, HSPA12A, SLC35G1, TTPA, SCIN, FGF9, JUN, EIF4H, AKR1C3, ACVR1C, FMN2, EPB41, PRUNE2, GLA, SIX1, NUF2, ATOH8, CDKN2C, MT-ND5, PTGIS, TSPAN18, PLA1A, TRIM4, TRA, CRBN, JADE1, TNFRSF8, RNF149, CXCL14, PNPLA7, AGXT, ISM1, TRPM2, ZNF334, MYO5A, MFSD2A, GPC6, KRT14, GLUL, VTI1A, CEMIP, CCL4L2, NCKAP5, MAGEA3, ECHDC1, ASPH, CASP4, LEP, CD69, SYNPO2, RBM3, OXR1, AP3S1, AGR3, XCL2, AR, SGCG, SBSPON, OSBPL7, ZC3HAV1, GSTT1, MTMR2, MEDAG, CHM, FAM3B, TMEM182, LUZP2, CACNB2, TIFA, MEST, PLA2G4A, SLF1, SLF2, RNF128, CA11, HOXC10, MATK, ELF1, GAS2, RBM20, HILPDA, FAM89A, SLC39A8, SPINK5, PMEPA1, RHPN2, ATP5MK, PGGHG, CCK, SCN1B, KCNMA1, TM2D2, RGL3, CD300A, CLEC7A, MXRA5, RAB3IL1, PTPN22, CLTCL1, CCDC7, CYP4F3, MCTP1, OR10V1, PKD1L2, NDST2, LBH, CH25H, OPLAH, HEPH, NBEAL2, NFKBIE, SLC30A5, NEIL3, IL1R2, SERPINB5, ANLN, CNR1, PBK, XAGE1B, SSX3, TIMP3, CXCL8, MME, NRXN3, SLC25A20, ESM1, C14orf39, RIPK4, MST1, EPS15, ATP1A2, SYT1, FOLR3, SELPLG, ACADVL, MRAS, TACC1, BTG2, PTPRR, S100B, PIK3CG, ITSN1, CS, RASAL3, THEMIS, STK17B, DDX11, HSP90AB1, KCNN4, DOCK10, TIPARP, LHX1, YBX2, MBD2, AMPH, THAP5, SOHLH2, MAN1A1, TNRC18, RHOB, JCHAIN, TTN, GALNT18, ADAP2, RNASE6, EIF3E, GPX3, HS3ST3A1, VPS26A, MAPKAP1, PREX1, FAM169A, ALAD, NXN, GPCPD1, QKI, ANO6, CAV2, C10orf90, MMP3, UTS2, ADM5, RPH3A, EMP1, FRZB, LARP4, SLC25A10, SPTLC1, BZW1, SFRP2, C14orf132, CLDN1, ZNF91, RARB, AGBL4, PATJ, SHMT1, HIPK2, ARHGEF17, NHLRC3, BAG3, LEFTY2, ZNF106, MARF1, BHLHE40, ARL9, CALD1, TMEM178A, HLA-DRB5, VAV1, CTHRC1, MORC4, WWC1, ACSL1, CCL5, ACACA, RBP4, TLN2, COL1A2, RORB, PCDH1, PRG4, RHOQ, PPP4R3B, FN1, KAT7, FBXO27, ATM, OLFML2A, SNX3, TCIM, COL11A1, ABCG2, CDC42EP3, GADD45B, CREB1, C9orf72, CGNL1, STARD9, PCDH17, CTSK, POLI, L3MBTL1, PKNOX2, MMP19, IL2RG, CAT, PLA2G7, IFI30, PWWP3B, GALNT3, PDE4DIP, LRG1, LCP1, ASS1, ERRFI1, TM7SF2, INSR, THEMIS2, RAB3C, CRIP1, GOLGA3, TNFRSF10C, SLX4, FXYD6, SAA4, H2BC5, SESN3, CTSB, HNRNPC, CTSL, LRRTM2, DNAJC12, ADH5, KANK4, ROPN1L, MYO15B, MGST1, PECR, CKS2, GAL, HOXB8, XG, CAPZA2, FHL1, CRHBP, SETD4, KCNJ10, AKAP12, RGS20, EGR2, HHIP, VAMP3, NIPSNAP3B, BMP6, FHL2, ST8SIA4, DZIP1L, XAF1, FGFRL1, IFIT2, VASH1, GSTM2, WT1, VSNL1, BATF2, VIPR1, IGLL1, STRIP2, TNNC1, KIF18A, GCH1, SRCIN1, VPS36, RAB8B, INTS6, MESP1, NEFM, KIT, FGF1, NEK2, GNB4, SLC1A3, NPFF, HDAC9, SETD3, PC, CCL26, NEDD4L, DLX1, BTK, GAS7, BRWD3, TUBB1, CLK4, SLC25A25, EGFL6, HSH2D, PIK3R3, TAGAP, ADAM8, MPP7, RGS4, KIF26A, EVI2A, DIO2, CLIC4, AFF1, NECAP1, MAPK4, TRAF5, CDCP1, DDX3Y, COL9A1, FYN, GALNT16, IQSEC1, HBD, MT-CO1, GLRB, KLF12, GRK3, SPRY1, NLGN3, KIF23, CD1B, DLGAP5, IRX3, IRX4, PLAAT3, ICAM1, IL10, GPT2, EPHB3, PLCD4, PLEK2, TOP2A, TSPAN5, NRG4, UBQLN1, PEMT, TNFAIP2, PTPN7, SLFN11, AHR, CCDC170, PRDX6, ITIH4, VIRMA, DDX17, PPP1R3B, LMNB1, ID1, GSDMB, LIPA, ATP10A, CPM, AIFM2, CTNND2, PRP4K, PCDH7, PNMA8A, CCN1, ITGA3, DCLK1, FAAH, PDE4B, GTF2H1, B3GNT5, ASPNAT, VXN, ZFAND2A, H4C5, SLC24A3, HAS3, KCNQ1, LUM, RCAN1, ELMO1, NEK7, CSE1L, CPXM2, ABHD6, LRIF1, MT-CYB, CDK5R1, NCOA4, IGF1, IL18R1, KRABD2, CHI3L2, LDB3, C5AR1, VNN1, TMC5, HMOX1, TSC22D1, ACTN4, TRIM58, ITGB4, ITPKC, TMEM233, PSMA1, LAMB3, IL10RA, PTN, SEC14L1, HSD11B2, DENND2B, SERPINB1, SHISA3, TANK, PTGS1, FAM193B, CACNA2D3, TMEM144, DCDC2, CACNB1, HLA-DRB4, ID2, COL13A1, ZNF469, ADAMTS4, CFAP70, CCL16, IRX1, NECTIN4, VASH2, MT1X, ADHFE1, APOC1, VTCN1, MT-CO2, GPR143, COL4A1, REC8, FREM1, TUBGCP6, CCL3, COLEC12, MIA2, USP30, KBTBD8, SLC27A2, NGFR, ATF4, TMPRSS3, CAVIN2, CT83, TRHDE, NRIP3, NR1H4, XKR6, SLC40A1, THBS4, RHBDF2, LMO3, IQGAP2, MUC3A, SEMA3D, BTBD16, KCTD12, CPED1, ATP8A2, MT-ND1, MTHFD1, SNCAIP, SALL1, CIDEC, OTUD4, ERAP2, MS4A4A, MMP2, EREG, ACTG2, MT-ND3, LSAMP, GRB14, ZBED3, BAG5, CLEC2D, MYO5C, BATF, TMBIM4, PCYT2, GLYCTK, SSB, STOM, CDC27, SPARC, PIEZO2, COL21A1, DPP4, CREM, SARAF, HGF, ADAMTSL1, MYO1F, PLEKHB2, NMU, LILRA5, LUC7L3, TRIB1, DKK3, ABHD5, FGFBP2, DUSP2, IFNGR1, MERTK, ORMDL3, TNFAIP6, RGS6, LYPD6, GNA15, KLF4, GALNT6, SOCS1, COL1A1, FADS2, PRSS8, COBL, HEY1, SECTM1, ATP23, POU3F2, GPATCH11, CAMKV, ALOX5, DHX57, PTPN6, RIMS4, ING1, PARD3B, UGP2, SNX29, SLC25A16, PLAUR, MNDA, SCPEP1, BGN, EFHD1, DCN, IGFBP5, ATP7A, NFIL3, CD38, ADAMTS6, RASA2, PPARG, SOX11, IPMK, TIPE3, PLCB4, SEMA4D, THAP12, TOX, RPS4Y2, PTGER4, NMT2, CTSV, FRMD4B, RASL12, HOXD1, DEFB1, IL6, CCR6, EMB, PDE4D, ZFP36L2, NR0B1, RASSF2, NPY5R, SREBF1, STK26, ME1, CD28, ADGRG6, CSRP1, IGDCC4, SDK1, CEACAM3, ZNF219, CYP3A5, ANO3, RGS1, GCNT1, ADAM12, KLF9, MCOLN3, BIRC3, IDH1, CABCOCO1, SHOX2, SPON1, HOXB13, ZMYM6, ARTN, COXFA4L3, QDPR, LGI2, SULT1A1, FGF11, S100P, GFI1, CR2, ATP9A, PYGL, LRRN1, SPAG9, PSAT1, HSD17B1, ADAMTS13, ECHS1, TLR2, PRKAR2B, PPP1R16A, DEF6, CETP, TBC1D24, NUMB, PRR12, ARPP21, NAA16, SOWAHA, ACTA1, TRIM9, CEP20, SLC2A5, IL17B, SCUBE3, FBLN1, DUSP4, LPAR1, RDH10, EXO1, ARHGAP45, ABCA7, TEK, FLRT1, SMAD9, ADAMTS5, DGAT1, HOMER1, NR4A2, RERGL, MTMR11, CFB, SCG2, CYP26B1, S1PR3, EMID1, CNEP1R1, SNX14, HAUS6, AMH, OLR1, TMEM74B, DUSP10, CHORDC1, NRROS, CNKSR3, GDF5, RPS6KB1, JAK1, ALCAM, ABLIM1, LAX1, COBLL1, CD55, SPEG, ANKRD30B, PMM2, HIF1A, HADHB, IVNS1ABP, PLA2G5, GPNMB, ADGRD1, S100A8, MSR1, VEGFC, ARRB2, SANBR, MDFIC, AMD1, BICC1, SUCLG1, IRS2, CDC42BPA, AQP11, CTIF, MIDN, CPLX1, SNAI1, NUDT4B, LSG1, ANKRD36, HAVCR2, HSPA2, ZNF154, KPNA4, IL1RN, FABP7, HOOK3, CT55, ADAMTS1, XPO4, YTHDF2, ACSS3, AACS, DOCK9, PLIN2, NQO1, UBASH3B, SLC19A3, HOXA11, LGALS8, RIMS2, ANKRD28, SLC4A4, SORBS2, ATPAF1, WAS, ID4, LRRC4C, CNIH2, IL1B, FLRT2, MAPT, ENTREP1, SLCO2A1, SLAMF7, PTGFR, ITK, PLAAT5, STRA6, RNF150, ELMO3, NEURL2, DHRS9, C4B, SPECC1, ETFRF1, SPATA18, STEAP1, FCHSD1, CORO1A, PGM1, DDX43, AKR1B10, BCKDHB, INPP5D, GNA13, PRDM6, SGCD, SYNM, PAIP1, NOCT, MECP2, PLAAT1, LYZ, BMX, CCNG2, CD3G, CP, SLA, STK32B, PCTP, ZNF264, CBLN1, RFX2, KDM6B, ST14, SUGCT, IL6ST, HMGCLL1, NEBL, EGR1, CHMP1A, CKMT2, TKT, CD86, MFAP3, PPP1R1B, CCL2, ALOX5AP, MT-ND4L, ANKDD1A, ATP6V1B1, ABHD15, MEX3B, CCL3L1, C3AR1, AFAP1L2, GDA, GPC2, SLC25A1, ZBTB1, CHML, CDH11, SOX8, TM7SF3, ADAMTSL3, ZNF699, WWTR1, HTRA1, NFKBIZ, EMILIN2, TRAF1, SHROOM3, TM6SF1, ITGAX, PHACTR1, HMCN1, SF1, MT2A, SLC23A1, PHLDA1, ZFAND5, CDH3, PLA2G6, NCF4, IKZF1, PDK4, GAD1, CRMP1, TMEM41B, GLI2, CSNK2A2, DLGAP4, SSX1, MAT2A, FAN1, SCARA3, NECAB1, SYNE2, NAALAD2, HECTD2, VDR, ACP5, TEP1, NTRK3, CLIC2, CYSLTR1, POPDC3, CX3CR1, MAPK8IP3, HS6ST2, SGK1, ARHGEF25, MOCS1, COL6A1, BASP1, TSPAN3, HOXA13, ARID4B, TNFRSF21, ESRP1, HSD17B6, TBXAS1, CASP3, ITM2A, HOXC8, ALDH4A1, JPH4, FGD2, OVOL1, FBXO16, PLCB2, GOLGA8A, BMP5, SCARA5, PANX2, TIAM1, ZNF652, UBA3, EYA2, NKX3-1, NDST4, TPM2, ART5, RREB1, INTU, CARD9, MAGEA6, PLXNC1, PEF1, ANPEP, RC3H1, PPP1R14C, SPOCK2, EPB41L4B, PDP2, HRH1, BMPR2, DOC2A, RASAL1, SCGN, CDH1, PCLO, FGFR2, AEBP1, MYOM3, DCUN1D3, CCDC88C, ADH4, ZIC2, G3BP1, ACSM2B, PGGT1B, PLEK, PDIA2, GOLGA8G, ANKEF1, GBP1, TGFA, GOLGA8B, PYCARD, FRYL, GRHL1, CLDN11, SKIL, REEP1, TXLNB, MAP2K6, BNIPL, DNAJA1, DMBX1, PDZD2, CRLS1, DHDDS, LY6K, GNAI3, BICDL2, TENM2, TFRC, RPGR, NXT2, PPL, SMG1, ALAS2, SULF1, NTF3, EGFR, SON, CDH2, LARGE2, TAP2, ST6GALNAC1, PCSK1, MCL1, PLPPR1, TFAP2C, PIK3AP1, NCAM2, BMP7, SORL1, SSTR1, SPARCL1, SELE, SKAP1, NRK, SH3PXD2A, ZNF24, CXCL2, ABCA5, OASL, DDIT4, RPRM, ZBTB33, SPTBN1, ELMOD1, FKBP5, AOX1, RGS17, SLC7A6, IFNLR1, GCSH, GK5, ADM, SRARP, TRNP1, DUSP6, B4GALT5, ARL13B, PDXK, SCAMP1, AQP9, SLPI, SIM2, MLANA, CPNE8, FLT1, DIRAS3, EFEMP1, GZMK, CLN8, MBP, GPAM, DENND11, SNX10, ST6GALNAC3, ATF3, RPL29, GRHL2, GATA6, INPP5J, JMJD7-PLA2G4B, SAMSN1, SOX18, PRDM14, PGRMC2, KRT17, LGALS2, MAFF, AZGP1, PPM1N, INHBA, SLC29A4, PRRX1, CPNE1, CHST11, HAL, PPP1R1A, CLDN22, UCHL1, SORBS1, ETFB, DACT2, PCDH9, AGPAT2, FZD10, TNFRSF10D, MAT1A, GNPDA2, ACACB, S100A3, ALDH2, STEAP4, HSPB7, ISL2, MT1E, STAT1, MS4A1, NOTCH4, LIF, DCAF1, H2BC11, CD1E, ARHGAP9, BNIP3, ADH1B, FAS, DOP1A, RASA4, UBE2D1, ITGA4, NPR3, DCLRE1B, PNPLA3, DAPP1, LPCAT2, NR1D2, RASGRP1, SAA2, SCRN2, HBEGF, NMNAT2, SLC25A33, NOMO2, WFDC2, PROM2, VLDLR, ZHX1, TMEM108, BIK, CCR2, CA8, PPFIBP1, SERPINB9, FPR3, LILRA2, MTHFS, TNFRSF1B, PPIF, CD37, SNCA, CCDC3, TFAP2B, TRD, PIGB, LRRN3, F13A1, LIN28A, GABBR1, DDR1, BDH1, PDZK1, SPNS2, GNAQ, PGAM2, MTTP, DACT1, TEAD1, CXADR, IRS1, AARD, BCL2A1, FECH, GPM6B, MAMDC2, DNAAF1, GNAL, ATG4A, ZNF468, EPDR1, C4BPA, NEDD9, PTX3, ABCC6, CDO1, DGAT2, DHX9, APCDD1, RAB17, RNF112, NNAT, MMP25, ATRNL1, RGS10, YOD1, TSKU, PEAR1, CPVL, MFAP5, CHI3L1, GPR183, PDLIM3, CCDC34, TMEM71, UBE2D3, ECHDC3, S100A4, USP14, RTN4IP1, MGP, C2CD4C, PIK3R5, MCTP2, PPP4R2, ZNF500, C2orf72, MT1A, ABL2, CMYA5, ELP6, USP40, SIK1, LRRC1, CARS2, PLA2G2A, CCBE1, LAT2, ABCC5, FOXL2, CLMP, FLNC, SMOC1, PTGS2, LGR4, LCAT, B2M, COL8A1, KIF21B, ZEB1, RAB33A, CYB5D1, SASH3, ATP2C2, CYP1A1, PDE2A, SLC25A37, CARMIL2, TMT1B, PHYHIPL, ENPEP, ROR2, NSG1, HAS2, TDRD9, CD83, CDKN1A, MICAL1, BMAL2, FPR1, TNNC2, TYRP1, MB, SOX9, GK, FYB1, KDR, MEF2C, CELF6, PHF20L1, EFCC1, EYA1, CEACAM1, RGS5, ACADSB, ZIC3, MMP16, SAA1, UBB, APLN, ADGRL4, PFKFB3, FHOD3, TOP1, PNPLA2, ARHGEF28, TFPI2, BCAP31, RASSF5, CLIP4, EEF1B2, COL27A1, CALHM6, PRKCB, COL6A3, HCAR1, KIAA1191, BCHE, TNXB, IDO1, S100A1, ABCB1, ACSS2, STBD1, H2AZ2, EZR, PLEKHA6, ECM1, PCOLCE2, REL, TSPAN6, ANO1, MBNL1, NEXN, RERE, GNG5, PALM2AKAP2, HP, WDFY4, SPINK1, LARP6, PLCXD3, KCNK5, DNAJB4, TMEM120B, HSPH1, PEX11A, ELANE, HOXC6, STXBP6, ZDHHC14, IGSF21, KLF2, PDE10A, RNF157, FERMT1, S1PR1, KMT2C, ELN, SYT17, STEAP2, SLC25A3, GYG2, RASSF9, IL3RA, MYLIP, SNED1, CLU, KRT15, HTRA4, KIAA1549L, CCND1, PABPC1L, VCAN, ZNF385B, ECHDC2, CAV1, GABRE, SPATA13, SNTB1, TM4SF1, CYP4F12, RARRES2, CTNNA2, GCLM, SLC2A14, NLRP2, GEM, CCNL1, ITGB1, NPTX2, WSB1, MAOB, CD33, SCN9A, TNFSF14, KLHL6, GADD45A, RGS16, GDI2, PROS1, GPR65, CISH, HSD17B12, PISD, CAB39L, DLC1, DLL4, NR4A3, LINGO1, RETREG1, AGER, MALSU1, ROPN1, SLCO4A1, PRSS22, HSPA1L, RALGPS2, LONRF2, PIK3CD, KLB, EDN1, FITM2, KANK1, NPY, GM2A, DNAJB1, THNSL2, CPT1C, MYLK, CHRNA7, RTN3, JPH1, ATP1B3, SYTL2, FERRY3, FOXD1, DLX6, TTC21A, C19orf12, UQCRC2, PHF21B, SGK2, ATP1B1, CREB5, CACNA1H, LDHB, ZNF410, ZNF331, MSMB, ALDH8A1, GCC2, LVRN, BATF3, TMEM37, KCNIP2, ALDH1A2, ABHD1, NELL2, PRAMEF9, MEAK7, PCNX2, EPHX4, HNRNPK, RPS4Y1, SMPD3, ZNF541, SWAP70, FAR1, LMAN1, DAGLA, LGMN, TRO, BMPR1A, CTSG, PTGER3, PCDH19, PHLDB1, IL7R, RNF4, SLC16A6, ZFP36, RELN, CTNND1, CD1C, DHFR, APOLD1, CDC42BPB, NRG1, RORA, TMEM100, TMEM164, MYCT1, SPON2, FAM180A, HOXC13, EYA4, SLC7A10, TWIST1, MAL2, CACNA1C, NBPF12, ARHGAP26, ITGB1BP1, MT1M, RBP5, BDNF, FABP3, AHNAK, NKX3-2, SUCNR1, SLC2A3, SHISA2, BIRC7, RHOH, TRIM63, EIF2AK3, ATP6AP2, CD84, NCAM1, HADH, ALDH1A1, WDR45B, ARK2N, LTB, SSX7, ABI3BP, ALPK2, ACAA2, HLTF, LY96, ADGRL3, DMRT2, BMI1, RGS3, ANKRD18A, PAPSS2, ALS2CL, MAGEB2, CCDC150, CHD7, TNFSF15, LMTK1, NPNT, DNAH1, HACL1, CSRNP1, DST, ELOVL6, ART3, CCNE2, GABRB1, YME1L1, OLIG1, ADSS1, MAP1B, ZMYND11, PRR16, KLF10, TGDS, NDP, CAPN10, GPR3, CREG1, GLP2R, FBN2, OXCT1, FUT1, MCAM, UBFD1, C1QTNF3, LEPR, DPEP2, STX11, POU2AF1, TRIM50, CEMIP2, ZNF506, ADAMTSL2, MAGEC2, PIBF1, CHAC1, RIBC2, SOD2, DMGDH, HEBP2, KCNK2, HOXA10, PGA5, KLRK1, PLPP4, H1-3, PPP1CB, KLF15, F2RL1, AIF1L, PLAT, PRXL2A, SNAP23, SULT2A1, ERFE, MAOA, EHHADH, ARL5B, DNAJA4, MS4A6A, SLC45A2, SERPINE1, LIPE, HBG2, MYC, TNFSF13B, CXCL12, CTCFL, THBS1, NCEH1, PTCD2, IER3, DDX3X, HIKESHI, AIF1, NEGR1, H2BC15, IL17D, COL6A2, ZNF267, FTCDNL1, CD247, ZNF750, PDGFRA, COA8, IGFBP6, KRT16, PEX19, TAL1, NRCAM, SYK, MYEOV, ANKRD46, GPSM3, PLEKHG4B, ERO1B, MC1R, SLC14A1, CCL25, RARRES1, ITPRIPL2, GPRC5A, TMEM163, MIA3, TXNDC11, NOVA1, TTC3, CFI, CD9, SOCS2, MAVS, ARIH1, CDA, RASL11B, MORF4L2, GOLGA6L4, ST8SIA1, TM4SF19, RNF207, CRYAB, MBTD1, HS3ST1, GCA, CDKN2B, HIBCH, SNTG2, C1orf210, ESCO2, EHBP1L1, AKT3, CYP2D6, PRG2, NSUN7, CLMN, TNFAIP3, CTSS, PLAAT2, DENND2A, ZNF117, PPP1R36, ANXA8L1, MAP3K8, KIRREL1, PLSCR2, RDH5, MTURN, TRPV1, SERPINB8, NR2F1, LY75, THSD4, MET, MRC1, SERPINB2, REEP2, SDE2, CAPN3, COL4A5, HOOK2, MUC20, RGS2, MATR3, ARHGAP30, PLEKHG1, FCGR2A, TMEFF2, CGN, RIF1, SEMA5B, CLEC2B, ALDH1A3, VEGFA, ADD1, NANOGNB, SH3BGR, NTN4, ANXA3, VEGFB, TMEM52, TRIM14, PARD6B, C4A, CRLF1, ACO1, CD19, PLEKHH2, GJB2, CFHR1, KIF24, APBB1IP, FBXL13, CCDC8, FAH, HBA1, ULK4, JUNB, NUAK2, IRX5, REEP3, CNTN4, ARID5A, CCN2, GJA1, COQ8A, KCNK1, SNAP25, CRACDL, LHX6, SLC17A7, ENO3, CXXC4, FADS1, CCL20, ITGB1BP2, NLRC5, SLC25A51, ICOSLG, CNN1, MPZL3, CD24, OGN, CCR7, NYNRIN, FNDC5, UGT2B15, ADAM9, PLXNA4, PYROXD2, DPY19L2, OSMR, ZIC1, USP6, GCNA, KLF5, TWIST2, VAPB, GNAZ, IPCEF1, FAM107A, MAB21L1, MPZ, ART4, CA3, GLIPR1, CES1, RPL22L1, ALDOC, BLNK, VCAM1, LRP1B, APBB2, FBN3, DUSP1, NLRC3, CKMT1B, SIX6, ADAMTS9, GSTM1, ENTPD3, RSRP1, PIANP, C1orf198, F3, ACADL, TAF1C, B4GALT6, HS6ST3, ANGPT1, MAP3K20, MARVELD3, MAGEA2, PGAP1, TMSB15B, NKX2-2, C3orf52, PRSS23, CHL1, SEC31B, BARX1, FOXA2, JSRP1, EIF4A3, ALDH1L1, CSTA, RASL10B, DUSP5, PHLDA3, MLEC, SH2D2A, TPM1, CAPN6, APOE, ELL2, WFDC1, POU3F1, ISG20, GGTLC1, IFRD1, FIBIN, TACSTD2, UBE2W, SRGAP2C, TRIM36, SMARCC1, FLNA, CFAP161, P2RX7, CYFIP2, RIDA, OMD, PGCKA1, LY86, CLK1, S100A9, DIPK1A, CPB2, NTNG1, GOLGA2, UST, RUNX3, H2AC17, SEC14L2, LTF, SCN4B, SLITRK4, CAP2, DSCAM, LACTB, CHRDL1, VGLL3, TENM4, MFHAS1, ZBTB41, CD53, AREG, IL2RB, CCN5, HOGA1, PDE8B, MACF1, MAGEC1, CST7, ARNT2, ZDHHC11, ZC3H12D, ZDHHC20, KNL1, LZTS1, PTPRF, CD8A, IZUMO4, SHC3, NCKAP1L, SMN1, DACT3, SRGN, PKD1, TSLIG3B, SOX7, BCL2, CCR1, PLEKHA4, MLIP, CD52, OSBPL8, BOD1L1, GTF2B, SH2D1A, CXCL3, MPP3, CYB561D1, RIPOR2, CORO2A, NET1, FBXW11, LSMEM1, VEPH1, KCNK3, SUCLA2, NT5E, ERO1A, TMEM9B, GLT1D1, PTPRE, DMRT3, GPR176, MEGF10, LRRC8C, OTULINL, KDM5D, PNMA3, GLB1L2, HS3ST3B1, NFATC3, DEPDC7, HES1, TIMP1, ACADM, SLCO2B1, KIAA1671, TTC39A, CDS1, GTF2I, KLHL4, RAC2, MT1H, PPP1R15A, PAQR5, ADCY7, FZD3, PRDM1, PGA3, TMEM255A, MMP9, NAA38, TAMALIN, TNFRSF11A, SAT1, FOSL1, UBD, RNF175, SELL, RCL1, CELSR1, FXYD2, TPGS1, KYNU, IL7, CELF5, NAIP, TBX15, ASAH1, TOX3, KCNB1, DECR1, PTPN3, RNF138, PCK1, CPEB4, PCYOX1, PRRT2, MCM9, GABRB3, TYRO3, UGCG, MAGEA12, RND1, EIF5, PTEN, ZNF577, PPP2R1B, B3GNT4, TBX2, ROPN1B, LCP2, LGALS12, EIF4E, TRIM29, RAPGEFL1, HPR, RIPK2, BCL2L11, PLIN1, SFRP1, HOXC9, GNRH1, A1CF, EGLN3, ITPK1, MCCC1, NBN, GRAMD1C, MUCL1, FAT3, FGF2, HCK, ENPP1, TST, STOX1, MYBL1, ENPP3, NLGN4X, CHRNA5, SMTN, RGS18, RNF130, HSP90AA1, ACYP2, ALDH5A1, S100A7, CTSC, MUC1, ALDH6A1, MAPK13, ARAP2, PPP1R3C, LGALS9, SIDT1, RETSAT, PRSS12, CXCR4, HCAR2, CFH, ANKRD23, PAGE5, LRRC56, GSTCD, DPYSL3, GDPD5, SERPINB3, MYB, HEY2, RAMP3, SCD, PTGES, TBC1D10C, MCCC2, ITGA5, NTM, NAMPT, RSPO3, THBD, ETFA, RHOXF2, PENK, SYNE3, SLC7A11, KIF25, CD2, TOM1L1, SLC6A14, GREB1, GLIS1, LAPTM5, PDGFRB, HSPA1A, CATSPER2, SMPDL3A, SLIT2, TGFB2, MYPN, ELAPOR1, F2R, POGZ, CASQ2, AIDA, RAB39B, COQ10B, SLC10A4, MUC3B, MUSTN1, ALDH3A2, DLAT, GYPB, MYH14, ZC3H12A, TPM3, ZNF205, AKAP13, CD48, GAS1, HSPA6, CEBPA, RBPMS2, SLC8A1, TM9SF2, ACSF2, ULBP2, PLD6, MLC1, GPD1, ADORA2B, GYG1, LRRN2, PTPRC, CARD10, HID1, CD68, SIPA1L3, PLOD2, EPN2, ABCC3, CGAS, NMB, NR4A1, BCOR, MRAP, F10, SDCBP, ETS2, PTPRZ1, MINPP1, CPXM1, TRAT1, JAG2, MYOC, C1R, C19orf18, ZDHHC19, DNASE1L3, AK4, PIGO, JAML, CYP2J2, ID3, DEPDC1, THBS2, MBOAT2, SPP1, HSPB6, SULT1A2, NOD2, DPP6, RUBCNL, SEMA3C, MT1G, ELK3, BDKRB1, CLIC6, NDNF, LPXN, ADGRV1, NOTCH3, FAM20A, XK, THY1, ACOT2, MPZL2, TNF, LSP1, LRRIQ1, EPCAM, HOXA9, CXCL10, PTCHD1, AHNAK2, SYNDIG1, TLE6, RIOK3, MILR1, EGFL7, PHLDB2, MAML2, PXDN, CNTNAP3, MRS2, TBC1D3F, BBS4, PELI1, MTHFD2, MTCL3, HCAR3, TENT5C, DSP, TNC, C1orf53, WDFY3, GBE1, ZG16B, CLHC1, STAU2, RORC, CHST15, TET2, OAS1, PSTPIP1, KCNJ2, AHRR, TTC21B, LENG8, ARHGEF4, GAL3ST4, SLC27A6, KRT222, HSPA8, POU4F1, SPOCK1, PMAIP1, PLEKHG3, ITGBL1, ITGB2, KLHL15, PSIP1, SOCS3, GLI4, CLDN10, EIF1AY, EVI2B, PFKFB1, TMEM130, CDC42SE2, MS4A3, CYP1B1, IL32, MCOLN2, RASIP1, TMEM200A, ATP8A1, SEMA4A, CYBB, CD96, PAPLN, WDR86, SLC35A1, TCF15, VAT1L, BCL11A

Column: pone.0311751.s018.txt--NAME
Genes (435): NSFL1C, RDH10, MBNL2, HAL, TTC39A, SLC1A4, FREM1, HOXC8, PGCKA1, IDO1, CCDC170, GGCX, TBX15, HOXB6, DST, GLOD4, SIX1, BCAP29, ZNF541, DMD, HK1, OLA1, SH3BP5, GATA6, HOXA4, SYNJ2BP, DNAAF19, HOXB2, PLA2G15, LEPROT, SLC67A2, ITIH1, MRPL32, HOXA5, THRB, UACA, TCF7L2, FBXL14, RTN4, HOXA9, TMEM37, PNPLA3, FER, BCLAF3, HCAR1, PLAAT1, ZFAT, PNMA3, VAT1, MAB21L1, CLIP1, CA4, FOXO4, LNX2, ENOX1, MT1H, GNG7, PPP1R36, STX18, C1QA, ENPP4, MSRB3, ATP10A, OSGIN2, C16orf89, DIPK1A, GSC, IRX1, TREX1, AGTR1, SBDS, HOXB8, RHOBTB3, SGCD, SYNE3, SYPL1, CAST, ALAD, BLTP1, PLEKHG5, CXXC5, TLCD4, LOXL4, IGF1, HCFC2, GOLIM4, TNFRSF21, MAGI3, KCNJ8, ZDBF2, VLDLR, BEND5, COL8A1, ULK4, ITGA1, MTHFD2L, ANXA2, TWIST1, PLEKHH2, KIF1B, ITGB1, TEAD1, C2CD2, CCDC3, HOXA10, GMPR2, ARHGEF4, HOXC5, THBS4, HOXC9, SNTG2, SLC27A6, RNFT2, RPH3AL, IRX3, JAZF1, PCDH9, MORC4, ALDOC, NEFM, SLC27A2, HSPA6, SAYSD1, RGS6, HSD17B1, PPP1R14A, ZFYVE9, MAGI1, TSPAN6, CYP4B1, LMO3, AQP9, RBKS, SLITRK4, SLC26A4, GNAI1, SELENOW, HEXD, PAIP1, RETSAT, SLC2A5, C4A, SLC12A2, B9D1, ASAP2, FGFBP3, PTPN4, CEBPG, INHBB, HOXB7, PAPSS1, NTM, JHY, SYBU, TBX3, NAALAD2, SESTD1, PLPP1, HOXC10, AKR1C1, NBN, CKMT1B, PCSK6, SLC30A1, CYB5D1, PAPSS2, HOXA11, DMRT2, MBD2, KCND2, DDR1, NUP85, CRHBP, NBEA, MVD, KIAA0040, YIPF4, HSD17B13, NOVA1, COBLL1, CYP3A5, ADGRA2, ASPNAT, FPR1, AKR1C3, MAPK8, DTNA, COBL, ZNG1A, TRAK2, STEAP2, NPR1, EPB41L1, RSPO3, PLCD4, DTWD1, LPGAT1, MAP3K20, SIT1, NACAD, ADAM9, LY6K, AKAP12, PKNOX2, CCDC125, AHNAK, RGS11, CDKL1, SOX9, WNK1, APBB2, TCF7L1, CCDC85A, KCNK2, HAVCR2, NPY5R, RBM3, MT1F, PREX2, MYH10, FGFR2, PCSK5, SGCG, ACAT2, NEK6, C4B, ATG14, LTBP2, UBXN8, TRHDE, TP53, TULP4, NAV3, RGN, CRIM1, IRX5, LAMA4, KIF13B, STEAP1, PLOD2, PLEKHF1, EGFL6, MMD, ROPN1, ALDH1A1, MAN2A2, RGS3, ENPP2, LSM14A, RASA1, F13A1, MT1A, SHOX2, ZNRF3, COPZ1, CSTA, RNF7, DIAPH2, MBNL3, EFCAB14, SMARCA2, C6orf52, FGD4, SLC25A12, COL11A1, ZIC1, EYA2, RWDD3, SLC31A2, S100A10, CAB39L, CCN5, LIMCH1, GREM1, SNX10, HOXA7, VSIG10, FGF1, LRP5, POLR2G, TMEM218, APOE, ANGPT1, MT2A, ECHDC3, TLR3, ACACB, ZFHX4, ANG, DYNC2I1, TXNIP, ATP8B4, CD14, RNF128, SULT1A1, GTF3A, GDPD5, PCOLCE2, GRB14, RORC, NR2F1, PRKAA1, ANGPTL1, CLIC6, TCAF1, SLC16A10, IFT81, MESD, SFSWAP, KRT15, FKBP9, DMRT3, SMYD4, LOXL2, CHADL, FBXO36, ATL3, PMEPA1, SCGN, LAMB3, C14orf39, UNC13C, CORO2B, NMD3, MT1X, PLA2G2A, HOXB4, HOXA13, LUZP2, FAM184A, BCHE, DZIP1L, CCDC146, NECAB1, MT1M, TNN, TLE2, GMCL1, FOXN3, BCL2, DECR1, AGR3, CSTB, ITSN1, SH3D19, SLC7A6OS, ANK3, KIAA1549L, PCLO, CNGA1, NRCAM, CTTNBP2, AR, GNA14, BZW2, STAMBP, ABCA9, AFAP1, EIF4E3, ATF5, CHI3L2, HPF1, ANO6, VWA5A, F11R, SYNPO, BTG2, SFRP1, ABCA8, MT1G, WDR86, ANGPTL8, COMMD9, PLCL1, ITPR2, PTGDS, GABARAPL1, GOPC, THBS1, SNURF, CES1, CPED1, ABHD6, RENBP, ARHGEF7, ENTREP1, HOXC6, CAMLG, RFTN1, MEIS1, MSMO1, F3, AKR1C2, SPARC, MUCL1, ORMDL1, XRCC4, KBTBD11, CA12, SPTBN1, ZNF652, ZBTB47, C7, FIRRM, PHLDB2, DAAM1, PTEN, KANK4, SMOC1, CD163, NR3C1, MRC1, SNTB2, SYNDIG1, CAMK2G, SKAP2, DPP6, KIF25, TACC1, PDZRN3, PCDH7, MT1E, ABHD5, MAGOHB, MSTO1, RARB, LDOC1, TBX18, MAST4, DYNC1LI2, APCDD1, CSRP2, ADH4, CA5B, ZNF226

Column: pone.0311751.s020.txt--NAME
Genes (347): UQCRFS1, PPP2R1B, PTGES2, APOC1, RASGEF1B, ACOX2, DLST, ACADS, G0S2, CHPT1, TMT1B, CYB5B, ACAA2, PRKAR2B, LPCAT3, ZNRF2, DTX2, MB, RTN4IP1, BTG2, GRHL1, ASS1, BCL2L13, RNF11, MIF4GD, INSIG1, LDB3, HK2, PPM1K, UCP2, KATNAL2, SCP2, ABHD3, ERO1A, RBP7, BSCL2, ACADVL, PFKFB1, HOXA4, HFE, AKAP1, MRPL45, MCCC1, C4B, AOX1, ALDH6A1, KCTD6, TMEM140, HIPK2, KLF15, ADCY6, HCAR1, ORMDL3, TAPT1, OSGIN2, ABHD6, DLD, CBR1, TXNIP, VEGFA, PARP16, ACSM3, NUDT7, TMEM135, SLC25A22, NDRG1, ATP1A2, HIBCH, SBK1, MPC2, DHRS7B, RRAS2, MUC1, XRCC3, MCPH1, S100A1, LYRM1, FGL1, TRARG1, NAMPT, GBE1, CAV2, PDK2, IMPDH1, NDC1, PPCS, CAT, HP, LAMB3, SLC1A5, PPARGC1B, PNPLA2, PDXP, LGALS12, PFKFB3, ACO1, IRS2, DENND2D, ACBD4, RHOBTB1, ATAD3A, MRPL12, ETFDH, CS, ADHFE1, PPARG, ETFRF1, PNPO, HADH, GALE, LRP1, ADIPOQ, CIDEC, TNIP1, IRX3, ITGA7, ETFB, CYC1, AGT, HSDL2, SREBF1, MDH1, GNPAT, YWHAE, GPD1, PSMA1, TMEM134, SLC25A19, PON2, THRSP, PDZD2, SLC27A1, ST3GAL6, PPA1, CAV1, DNAJC15, ACSL1, SMOC1, NCOA1, ACOX1, ITGAE, CPT2, ABHD11, ATP6V0E2, ACP6, DBT, PKP2, CEBPA, SFXN1, CIB2, BCL2, LEP, CDO1, FXYD1, BCKDHB, RASD1, ABHD1, SLC25A33, HDHD3, GCNT2, TMEM143, PEX13, HIBADH, HMOX1, BMAL1, PEX7, DBI, PCGF5, ALDOA, CABLES1, TRIM29, FDFT1, KRT79, MPP7, ACAD10, FGF1, GRHPR, ERMP1, SAT1, CAVIN2, FLAD1, RETSAT, PTGR2, FKBPL, TFB1M, ADIPOR2, CPEB3, LONP2, GDF5, HIGD1A, AACS, AUH, IDH3A, PLEKHM1, TEX2, ATPAF2, NR1D1, TMEM120A, SLC25A10, PLAAT3, ALG9, SORT1, POR, PLIN2, SCARB2, LPIN1, CIDEA, GSTK1, LIPE, SLC1A3, NDUFV1, PGK1, TMEM120B, EPPK1, NRG4, SELENBP1, ASPNAT, SORBS1, ITIH4, PLPP6, BRCA1, SNCG, SDHAF3, PLA2G2A, HEMK1, GLCCI1, H4C8, PLA2G6, OMA1, DECR1, AOC3, MAP3K5, TST, AK2, BCAT2, CLPX, PANK3, LGALS3, SLC9A1, LPGAT1, CRAT, MCCC2, H2BC21, MMACHC, HMGCL, MKNK2, TKT, APOE, AGPAT3, ASPA, ACO2, FASN, JAGN1, HADHB, MCAM, PFKL, CD36, SLC25A1, RBP4, COQ6, MRPL55, PLIN1, CEBPG, ANGPTL4, SUCNR1, MGLL, PMVK, EMC6, HACL1, HSD11B1, CTSL, DCUN1D3, COQ3, SLC22A5, HADHA, LPL, LRRC8D, MRPL20, NDUFB3, PNPLA3, PDPK1, DGAT1, PPARGC1A, DGAT2, INSR, PEMT, ECHDC1, LSS, LIMS2, SIRT3, CMBL, KCNK3, SLC5A6, CLCN3, ABHD5, ACADM, SFXN5, GYS1, XPNPEP3, PEX11A, TOMM40, CISH, NOCT, UQCC1, MSRA, LDHB, GANC, SLC4A4, ALDH1L1, PGD, ABCA1, TBC1D4, DHRS3, CFD, FBXO45, RNF141, AIFM2, RARRES2, BCAR3, NMNAT1, EBF2, MRAP, OPLAH, BACE1, NUDT18, ALAD, PSEN2, KLB, NDUFS7, ITPK1, VLDLR, GM2A, CBR3, MRPL34, ACAT2, AQP7, LIAS, NABP1, PCK1, GRTP1, TALDO1, CHCHD4, NUPR1, SUCLG1, GADD45G, ENTPD5, ACACA

Column: pone.0311751.s021.txt--NAME
Genes (21): HOXC13, HOXC11, HOXA7, HOXB4, HOXB6, HOXB9, HOXA4, HOXA5, HOXC10, HOXA10, HOXB2, HOXB7, HOXC9, HOXA11, HOXC8, HOXB13, HOXC6, HOXC5, HOXB8, HOXA13, HOXA9

Column: pone.0311751.s022.txt--NAME
Genes (59): HOXB6, HOXC8, DMRT3, HOXB7, RARB, DMRT2, HOXA13, HOXA7, TWIST1, ZFHX4, HOXB8, GATA6, ZNF652, ZBTB47, ZNF226, FOXD1, AR, HOXC5, SIX1, HOXA5, HOXC11, TBX3, WT1, IRX5, NR2F1, TCF7L2, HOXC9, SOX9, HOXA4, IRX3, HOXC6, HOXC13, TCF7L1, BARX1, TBX15, ISL2, CEBPG, NKX3-2, MEIS1, NR3C1, SHOX2, FOXN3, HOXB2, FOXO4, THRB, ZIC1, HOXA11, HOXB4, HOXC10, RORC, PKNOX2, HOXA10, HOXA9, LMO3, IRX1, TEAD1, GSC, EYA2, TBX18

Column: pone.0311751.s023.txt--CLID
Genes (46): AQP7, HOXB8, CIDEC, FOXD1, LIPE, UCP2, RARRES2, GPD1, FABP4, IGF1, FASN, SOX9, LPL, HOXB7, SLC2A4, GYG2, MLXIPL, PPARG, SAA1, HOXC8, PPIA, TWIST1, ADIPOQ, CD36, TBX2, GYS1, IRX1, HOXA13, SHOX2, ACACB, BARX1, KCNJ8, LEP, ACTB, ACACA, PLIN1, TBX15, GREM1, PFKFB3, KCNJ11, NKX3-2, ZIC1, PYGL, POMC, SCD, SREBF1
